Paper: PMC6651939
Source: Rummagene, which extracts columns of genes from supplementary tables. Genes are given as human symbols even where the study used another organism, and not in the table's order.

Column: 13058_2019_1164_MOESM1_ESM.docx-0-Gene
Caption: MCF-7 cells were seeded in **1**  Supplementary information [20, 48–52]. (DOCX 22 kb)
Genes (5): CCND1, CDK2, CDK6, FKBP5, RPLP0
